Source: Rummagene, which extracts columns of genes from supplementary tables. Genes are given as human symbols even where the study used another organism, and not in the table's order.

Genes (43): ACHE, ADORA1, BDKRB1, CACNA2D4, CEP63, CFLAR, COL6A6, CRYBA1, CSTF1, CSTF2T, CTNND1, DAND5, DCTN3, DENND1B, GEMIN8, GIPC2, GJC2, HGSNAT, HLA-DPB1, HSPA8, KCNH2, KCNK10, KLC1, MBOAT1, MIS18A, MORN3, NDUFB9, NFE2L3, PCDHGA9, PDE8B, PIGB, PMAIP1, PSMB3, SALL4, SLC27A6, SLC4A7, SLC5A9, STAT6, TCTN1, TMC2, TYMS, ZBTB41, ZMYND15
Column: biol-2022-0622-sm3.pdf-97-MIR4666A
Caption: Supplementary Table 2

Genes (37): ANKS4B, BCL2L10, CALML4, CARD11, CCDC81, CCR5, CENPK, CLP1, DCAF16, DDX39B, F13A1, GABBR2, HEPH, HMGB2, HOMER2, IKZF3, IQCH, ITGA9, KLHL18, LNX1, METTL2B, MRPS21, NRP2, PPP2CA, PROP1, PTPRU, REEP4, RETREG1, RMND5A, SUMF1, TBCEL, TEX29, TMEM158, TRIM17, VAX2, WNT5B, ZNF581
Column: biol-2022-0622-sm3.pdf-98-FAM96A
Caption: Supplementary Table 2

Genes (42): AAMDC, ABCC1, AMD1, ANKRD13A, ARHGEF33, BCL2, BEND6, BEST4, BMI1, C2orf80, CFAP300, CHSY1, COL11A2, COX4I1, DLGAP2, DMC1, DNAJA4, ENDOU, FAAP24, FCSK, FERMT3, GALNT14, KMT5B, LY96, MAB21L2, MAN2A1, MRPL54, NCAM2, NDUFA6, NOL11, OR7D2, OXCT2, PAPSS2, PAXIP1, PLAAT5, RAPGEF2, SLC25A53, ULK4, ZIK1, ZMYND11, ZNF493, ZNF800
Column: biol-2022-0622-sm3.pdf-99-PLK1S1
Caption: Supplementary Table 2

Genes (39): ACBD7, ADRA2A, ARHGEF28, ASCC1, ASPRV1, C1orf56, CALM1, CCNL2, CDK5R1, ERO1B, ESYT1, FAABTP, GOLGA5, GTF2H5, HES1, IL1RAPL1, IP6K3, IVD, KCMF1, KEL, LEPROT, LRRC42, MYL5, NDST3, NMNAT3, NSMCE3, NUTM2A, PITPNA, PPM1F, PRDM10, RAP2C, RUNX2, SMPD2, SSX2IP, TIGAR, WBP2NL, WDR4, YIF1B, ZNF91
Column: biol-2022-0622-sm3.pdf-100-FNTA
Caption: Supplementary Table 2

Genes (39): AKAP11, BHLHE40, C11orf68, C11orf87, C2orf15, COPE, DNAJB6, F5, FAM174C, FZD3, GDPGP1, GPR101, GPR65, GSR, HADHB, HIVEP2, ITPRIPL1, KLF7, LRP10, LSM10, NAE1, NCKAP1, NFAM1, NHS, PAQR9, POLR2A, PPP1R16A, PRKD2, PTPN4, RPS13, SELPLG, TBK1, THAP7, TPBGL, TRMT112, TSGA10IP, ZNF382, ZNF770, ZNF835
Column: biol-2022-0622-sm3.pdf-101-EXOSC9
Caption: Supplementary Table 2

Genes (39): ADGRF5, ANGPTL1, AREL1, BIVM, CABP7, CCT6A, CDH6, CORO6, ERV3-1, GLDC, GPR85, HAS2, HNRNPA0, LDB1, LZIC, MACF1, METTL18, MFN1, MYOT, NHSL1, OLFM1, PCDHGC4, PRLHR, PRR18, RAB22A, RALY, RBM12, SHFL, SLA, SLC9A6, SUPT20H, THY1, TMTC1, TOB1, TTC39A, WEE2, ZFAND4, ZNF566, ZNF626
Column: biol-2022-0622-sm3.pdf-102-EDEM1
Caption: Supplementary Table 2

Genes (40): ACACB, BCL2L14, C6orf120, CD84, CHST7, COL27A1, CRLF3, EFNB2, GMPR2, GPC2, GPM6B, GTF2H3, HADHA, HIBADH, JAK3, LRP4, MBNL3, MOG, NUDT21, NUP62, PCDHA4, PDCD7, PEX11G, PLAUR, POLR2G, PRKAB2, PRR3, RAB34, RPL10A, SELENOI, SEZ6L2, SMG8, SPSB3, TMEM232, TRIB2, TST, VILL, ZNF134, ZNF75D, ZNRF2
Column: biol-2022-0622-sm3.pdf-103-GPBP1
Caption: Supplementary Table 2

Genes (41): ABCA2, ACTRT3, APEX2, ASB17, ASCL3, C17orf78, CBX3, CHCHD2, CNTN1, COL4A2, DNAJB5, FOSB, GABRA6, GCNT2, HAUS1, HPF1, IGF1R, LIPH, LMCD1, MGAT5, NAA38, NEGR1, NEK5, NFKBID, PARD3, PGS1, PLOD1, PRAP1, RAP1GDS1, RFTN1, SCLT1, SKIC3, SLCO1C1, ST8SIA3, STRC, TMEM128, TXNDC15, UHRF2, USP18, VHLL, WDR83
Column: biol-2022-0622-sm3.pdf-104-SLC37A4
Caption: Supplementary Table 2

Genes (40): ACOD1, ADAMTSL4, ADGRA3, ATP6V0B, CCDC141, CD80, CNIH4, DCUN1D3, EEF1B2, ENC1, FKBP4, GSDMD, GUCY1A1, INPP5B, KANK4, KCNQ3, LLPH, MEPCE, MEX3B, MOCOS, NETO1, NTRK3, NUMBL, PEX2, PMF1, RASSF4, RNASEL, SHISA6, SLC2A13, SLC48A1, STK32A, SYCE2, TMEM119, TNIP2, TSPYL1, ZNF117, ZNF468, ZNF572, ZNF92, ZXDB
Column: biol-2022-0622-sm3.pdf-106-SMUG1
Caption: Supplementary Table 2

Genes (39): ABCD2, BANF1, CAMK2N2, CD163, CTF1, DMGDH, DPM2, EIF2AK3, FAM20B, GGCT, GOT1, GPX1, HGFAC, HINT1, HLA-DPA1, HTATSF1, IL18, JMJD6, KCNN4, LPIN3, LRRTM2, MRPL57, MTHFD1, NBPF15, OR4N4, OXTR, PRRT2, PYROXD1, RECQL4, RGS18, RIMOC1, SDHAF4, SLC12A6, SLC2A6, SLC4A1, SREBF1, ST3GAL5, TIMM22, ULK3
Column: biol-2022-0622-sm3.pdf-107-ZNF808
Caption: Supplementary Table 2

Genes (37): AP5M1, API5, BDKRB2, CRHR1, CYP2D7, DDX43, DELE1, DNAH5, ELOVL2, FAM117A, FCER1G, GPR45, HAUS5, KCNG1, KIF26B, LUC7L3, MAGEE1, MOSPD3, MPPED2, MSRB2, OR52B6, PIK3CG, PLPPR3, PRICKLE3, RAMP1, REXO4, ROCK2, RPS6KB2, STPG4, TBC1D22A, TBX3, TLE6, TSLIG1, TTYH2, USP43, ZFP69B, ZNF700
Column: biol-2022-0622-sm3.pdf-108-MSX1
Caption: Supplementary Table 2

Genes (39): C1QTNF2, CAMK2A, CANT1, CBLL2, CCDC191, CEBPG, CERS6, CHAC2, CLVS1, DUSP5, EIF1AX, EN2, EXOSC6, FBXL7, FOXF2, H4C6, HPX, HSD17B6, IL32, KCNH8, KCNK3, MCTP1, MINDY2, NAP1L2, NMT2, NOCT, PCDHGB4, PIGK, PTAR1, PTPRN, RDH13, RNFT1, SEC11A, SERPINA10, SPI1, TCF19, UGGT2, VEZF1, ZNF277
Column: biol-2022-0622-sm3.pdf-109-SNORD115
Caption: Supplementary Table 2

Genes (37): ADORA3, ARHGEF25, ASB14, C1orf216, CDK9, CEACAM1, CLTC, DUSP6, FAM184B, FAT1, FBXO30, FOXO3B, GMPPB, HCN1, HPSE, HSF5, KCNH7, LRP1B, LYSMD1, MANBAL, MFSD2A, NAMPT, NUAK1, PAWR, PCDHA3, S100A11, SELENOO, SLC30A10, SUGP1, TMEM253, TNFRSF21, UCN, UNC80, ZNF215, ZNF32, ZNF786, ZNF804A
Column: biol-2022-0622-sm3.pdf-110-MAP6
Caption: Supplementary Table 2

Genes (36): ADGRD2, AKAP8L, CACFD1, CALCOCO2, CAMKK2, CLU, DDX17, DIRAS2, DISP3, DLK2, DUSP18, GCAT, HAUS3, LIME1, LRRC8B, LTC4S, NME3, NR1D1, NUTF2, PCDHGB2, PCDHGB5, PEBP4, PPT2, RAB26, RPP30, SARDH, SMN1, SNPH, STK32B, TAS2R42, TMEM150A, TPRKB, TRAF6, UBP1, WWTR1, ZNF233
Column: biol-2022-0622-sm3.pdf-111-PCDHB7
Caption: Supplementary Table 2

Genes (39): ACP3, ADK, ADORA2B, AKAP5, ARTN, ATF1, ATP10A, C2orf72, CD68, CD81, CHRNB2, CKS2, CLIC5, EMC8, ENO1, FBXL14, GARIN2, HERC5, IDH2, KIAA0586, MEF2A, MEP1B, NAA30, NGRN, NXNL2, PKDREJ, PON1, RABGGTA, RC3H2, RHOT2, RPL12, SLX4, SNRPA1, STAC, TNS2, WAS, ZNF143, ZNF268, ZNF34
Column: biol-2022-0622-sm3.pdf-112-SLC16A2
Caption: Supplementary Table 2

Genes (35): BEST3, BOLA3, C8orf33, CDKL1, CLDN2, CNTNAP3B, CX3CL1, DISC1, DRAM2, ERRFI1, EXPH5, FANCI, FXYD5, GRHL3, HDAC2, HNRNPC, MED28, MTHFSD, NDUFA7, NEUROG3, OR1K1, PHAX, PLPP7, PTK2B, RAI2, RANBP2, RBM7, RNPEP, SAMD13, SHISA4, SPAST, STC2, TENT5C, UBALD2, VEGFA
Column: biol-2022-0622-sm3.pdf-113-CYP2B7P1
Caption: Supplementary Table 2

Genes (40): ACVR1, AFAP1L2, B3GNT7, CCDC122, CDNF, CEP128, COL5A3, CXXC5, ECT2, FAM167A, FBLN5, FOXP4, GPNMB, GRM7, HS1BP3, IQCJ, KCNMA1, LIAS, LSP1, MVD, MYLK4, NOSIP, NUDT8, PATE4, PLPP3, PPIL6, PRICKLE2, PSMA6, PSTK, RAB6A, SLC39A3, SPC25, STARD5, SUFU, TAS2R20, TEX22, TMEM218, UBE2I, UBLCP1, VPS35
Column: biol-2022-0622-sm3.pdf-114-BAHCC1
Caption: Supplementary Table 2

Genes (38): ACP1, ADIPOR2, AK1, ANKRD12, ANKRD20A1, AP2S1, B4GALT2, C22orf31, CTNNB1, DCLRE1B, ELF1, ESF1, ESRRB, FAM161B, GPR148, HYOU1, ING4, KLHL29, LIN7A, LMNB2, MAOA, NOP53, NUB1, PER2, PTRH2, PTX3, RABEPK, RIN1, RNPC3, SENP6, SGMS2, SLC60A1, SPG21, TAS2R41, TMEM116, UNC5C, WASHC2C, ZBTB11
Column: biol-2022-0622-sm3.pdf-115-TPCN1
Caption: Supplementary Table 2

Genes (37): ADAMTSL1, ADAP2, ALKBH6, ARGLU1, CALCOCO1, CRLF1, DDX60, EPHA1, EXOC5, FBXL12, GK5, KLRC2, LMBRD2, MAPRE1, MEOX1, MTRF1, NACAD, NLRP9, NUBP1, PCDH9, RGP1, RNF166, RRAGC, SCN1B, SFRP5, SVIL, TBC1D17, TBX15, TMEM254, TP53RK, TTC7A, UBE2L3, UNC5A, ZBTB2, ZC3H4, ZNF507, ZNG1B
Column: biol-2022-0622-sm3.pdf-116-FNBP4
Caption: Supplementary Table 2

Genes (41): ADGRV1, AGA, ALG5, ANO7, BMP8B, C9orf40, CCDC78, CENPA, CNR1, DOK3, DTX2, GFPT1, GID8, GLB1L, GPR68, HCRTR1, KIF2C, LMTK2, MDK, MYLK, NIBAN1, NOL7, NOS3, PATE1, PCYOX1, PDE7B, PIK3R1, PSMB8, PUM2, PYCARD, RHOBTB3, SHKBP1, SLC10A7, SLC25A28, SNTG1, SPINT1, TMEM268, TRMO, TTC32, ZFR, ZNF697
Column: biol-2022-0622-sm3.pdf-117-PDPK1
Caption: Supplementary Table 2

Genes (43): BAG4, BUD31, CACHD1, CDK5RAP3, CNTN3, DHFR, ENAH, FASTKD4, FOXE3, GARIN1A, GNG5, GNLY, HSD11B2, HSD17B1, IRS2, KCNIP3, KLHDC3, LRFN3, LRRC34, MARS2, MRPS16, NSMF, PAX3, PLCD3, PLD1, RBM33, RBM4, RCC1, RDH5, RPS27L, SDHAF3, SFT2D1, SLC37A1, SLC66A2, SPTSSA, SULF2, SULT4A1, TAC4, TAX1BP1, TENT5B, TGS1, TMEM150A, ZFP3
Column: biol-2022-0622-sm3.pdf-118-YBEY
Caption: Supplementary Table 2

Genes (42): ALAS2, ALDH1B1, APOBEC3G, ASAP3, BAG3, CAPN9, CCDC121, CCDC13, CD93, CDH2, CETN2, COL4A3, DPYSL3, EDC3, ELAC1, FAM3C, FBXO42, FBXO46, HIP1R, HPS6, HSF4, INPP1, MED31, MEDAG, MTHFS, NBPF10, NFYB, NICN1, NRM, P2RY11, PER1, PEX11A, PLD2, PRDM8, PRSS50, PSMG3, RHOB, RNASEH2C, SMIM5, TMEM109, TMEM63B, TNFSF10
Column: biol-2022-0622-sm3.pdf-119-SRSF5
Caption: Supplementary Table 2

Genes (43): ARFIP1, AUH, BLTP1, CD63, CEP19, CHLSN, CLDN5, CORO1B, COX7A1, CPOX, CRACR2A, EEF2K, EIF2AK2, FAM120C, FNDC4, GDF11, GPR21, H2AZ2, IMPDH1, MAL2, MPZ, N4BP1, NDUFA9, NR3C1, OSMR, PBX4, PCDH12, RRP15, RTL4, SEC61G, SLC2A3, SMG1, SP2, SYNJ1, TAS2R31, TDRD7, TPPP, TRPC4, TUBA4A, TXNL1, VPS37B, WIPF1, ZNF304
Column: biol-2022-0622-sm3.pdf-120-SNORD115
Caption: Supplementary Table 2

Genes (39): ACTN1, AK8, ALG6, C1orf122, CNKSR2, CXCL14, DSC2, FBLIM1, GJA1, HYKK, KCTD11, KIAA0408, KIAA1191, KLF5, LINGO1, LYPD1, MLH3, MRPL47, NR2C2AP, OAS1, OAZ3, OR10A2, PCDH11X, PDE1A, PDS5B, PKD1, PLEKHH1, PPP4R2, PRKX, ROMO1, SELENOH, SLC29A2, SMIM15, TBC1D19, TOMM7, UBE2J1, UPK3B, XKR7, ZNF385C
Column: biol-2022-0622-sm3.pdf-121-MIR3679
Caption: Supplementary Table 2

Genes (31): ACP6, ARHGAP10, ARL14EP, ASRGL1, ATE1, B4GALT5, CA12, CEP170B, DBF4, DLG3, ETFA, FLRT3, GTF2A1, GZF1, HMMR, JPH1, KMT5C, LEPROTL1, MTMR9, NKD2, NOTCH3, PDXP, PPP3R1, PRKAR1A, RNF13, SLC2A11, SRD5A1, TENM2, TFCP2L1, TGFA, ZFYVE1
Column: biol-2022-0622-sm3.pdf-122-LOC55420
Caption: Supplementary Table 2

Genes (37): ADGRL1, AK2, AOX1, ARHGEF1, ATXN7L3, COX8A, DLAT, DOCK6, EPHB3, ERI1, FAP, FCHSD1, FDFT1, GDPD5, GNG11, GSTM5, IFT74, KIAA1549, KRT222, LPGAT1, LRRCC1, MAGEF1, NPTX2, SBNO1, SCG3, SCGB1D2, SDC2, SFRP1, SHISAL1, SMG5, STRADA, TFB2M, TP53I13, TTBK2, USP35, YTHDF3, ZNF132
Column: biol-2022-0622-sm3.pdf-123-BTBD17
Caption: Supplementary Table 2

Genes (38): ADH1B, CASKIN1, CATSPERT, CC2D2A, CPO, DNLZ, ETHE1, EYA1, FCGBP, FXR2, FZR1, GMEB2, HEG1, HELLS, HELZ2, HORMAD1, JAK2, JPT1, MED11, MRNIP, MRS2, NDUFV2, ODAD4, PJA2, POFUT1, PPARG, PTPN22, RNH1, SESN1, SIDT1, SMOC1, SNTB1, TGOLN2, THPO, TSHZ3, TXNRD3, USP1, VCPIP1
Column: biol-2022-0622-sm3.pdf-124-ZFP1
Caption: Supplementary Table 2

Genes (40): ABHD17A, ADGRF4, AHNAK, ALOX5AP, ARRDC3, B2M, BFSP1, C1orf141, CD4, CDK17, CISD3, CLSTN1, COX4I2, CTSO, DAPP1, DUSP26, EAF1, EDA2R, FAM50B, HCK, ITPKC, KLF15, KLHL33, KRT34, LCT, MYOZ2, NXPE4, PACRG, PLS1, POLR3F, PXN, S100A7, SEMA3E, SULT1C4, TDRD3, TGFB2, THNSL2, WASHC1, ZNF669, ZNF672
Column: biol-2022-0622-sm3.pdf-125-FAM86DP
Caption: Supplementary Table 2

Genes (41): ABI3, APEX1, ARAP2, ATPAF2, CDIN1, CENPT, CFAP53, CTDNEP1, CUTA, FRS2, GNAZ, GRK2, H4C3, HAPLN1, LAMC1, LNPEP, MEGF8, MLANA, NDUFS2, NID1, NOP16, PARD6B, PCBP4, PCDHA9, PDCD5, PHAF1, PLEKHB1, RAD9B, RAP2A, SBK2, SLC25A27, SLC35E1, SNORC, SSC4D, TMEM60, TMPRSS5, UQCC3, WRAP53, ZFP91, ZNF224, ZNF610
Column: biol-2022-0622-sm3.pdf-126-NDUFS4
Caption: Supplementary Table 2

Genes (35): ABCA5, ABHD17C, ADCY2, BTBD8, CACNG1, CHRNB3, CYSTM1, DAPK3, DEPDC1B, ERCC3, FARS2, FIZ1, FYTTD1, GARIN1B, IFI44, IL33R, KIF13B, LIN28A, MAT2B, MORF4L2, NES, NRXN2, OXER1, PCDH19, PIDD1, PKIA, PRIM1, PTPRS, SPIN2B, SSUH2, STARD7, TTPA, WNT11, YPEL4, ZNF90
Column: biol-2022-0622-sm3.pdf-127-SUZ12P1
Caption: Supplementary Table 2

Genes (41): ABCA3, ABLIM2, BCAP29, BMP8A, BRD3OS, C14orf119, C7, CAPRIN1, CISD2, COL10A1, DBNDD1, DNAI7, DUOX1, DUSP2, DYSF, GNPTG, HEATR6, HNRNPAB, ITGB7, KDM7A, LAMP5, MAP3K3, MYLK3, NINJ2, PENK, PYGB, REEP5, RELT, RGMA, SAXO2, SERPIND1, SLC35F6, SLC5A5, SLC9A8, SSH3, TAF6L, TUSC1, UTP3, WDR82, ZBTB43, ZC2HC1C
Column: biol-2022-0622-sm3.pdf-128-OR1L4
Caption: Supplementary Table 2

Genes (43): AGAP1, ANKFY1, APLN, AS3MT, CD160, CD247, CD44, CDCA4, COL4A1, DPYSL4, EIF3I, EOLA2, EXOC3L1, GRIN2A, HEYL, HFE, HYCC2, IFT70A, IL1RAP, INAFM1, LTK, NNMT, OLFML1, PAQR6, PPP1R14A, RAB7A, S100A8, SEMA6C, SHC2, SLC25A4, SOCS1, SPECC1L, SURF6, SUSD2, UBL7, UQCR11, ZFP2, ZNF174, ZNF300, ZNF425, ZNF442, ZNF483, ZSCAN23
Column: biol-2022-0622-sm3.pdf-129-NKAIN4
Caption: Supplementary Table 2

Genes (39): ADRM1, ARSI, BAIAP2, C11orf96, CARD9, CDC6, COX6A1, CPD, CRHR2, CSTPP1, CYB5B, HCN4, HECTD1, KCNE3, KNOP1, KPNA3, MBLAC2, MELTF, NETO2, NUCB1, PATE2, PDGFRL, PLA2G3, PPM1L, RNF152, RP2, RPL30, SCNN1D, SLC13A5, SLC43A3, SLC71A1, TAB1, TATDN1, TBC1D10C, TNS1, TRAPPC6A, UNC13A, ZBTB38, ZNF675
Column: biol-2022-0622-sm3.pdf-130-CYP21A2
Caption: Supplementary Table 2

Genes (38): AGAP2, AP3M2, BBS7, CAVIN1, CHD3, CLCN1, DMD, DNA2, GPR87, HACD2, HEBP2, HHAT, HSPD1, HSPH1, ICE1, ILDR2, IRAG1, KIF2A, LGALSL, LSM7, MED19, MEGF10, MLLT11, MMP25, NPHP4, OBI1, PCDHGA10, PCSK1, PLK5, PRAF2, RPL23, RTN2, SEMA5B, TESK1, TRIB1, TUBE1, ZNF473, ZNF595
Column: biol-2022-0622-sm3.pdf-131-FANCM
Caption: Supplementary Table 2

Genes (41): AFF3, AHSA1, AMZ1, AP1AR, AP4E1, AUNIP, C6orf132, CACNA1G, CCDC117, CD59, CHADL, CRB2, CTSW, EFHB, EPB41L4B, ETNPPL, GNG4, GRID1, JRKL, KPNA5, LMO2, LRRK2, LRRN3, LY6E, MRC2, OSTM1, PEX14, PINLYP, PLEK, RPS2, SIPA1, SLC1A1, SLC4A9, SPINK13, SYNGR1, TDRP, TNFRSF25, TRAPPC2L, ZC3HAV1, ZNF574, ZYG11B
Column: biol-2022-0622-sm3.pdf-132-RCAN2
Caption: Supplementary Table 2

Genes (39): ACP5, ANXA1, ARHGAP21, ARL5B, BAK1, BBOX1, CCT2, CDS2, CHORDC1, ELMOD1, EPM2A, EPS8L1, GATD1, GIN1, HIGD1A, HPRT1, HSPA2, ITFG2, LCP1, LYSMD2, MIX23, MRGPRF, NCK1, NKAPD1, NPAP1, P2RX4, PMEPA1, SFR1, SGCZ, SMG7, SNAP91, SRCAP, STARD9, TLCD2, TPM4, UBOX5, UST, ZNF285, ZNF345
Column: biol-2022-0622-sm3.pdf-133-DGKE
Caption: Supplementary Table 2

Genes (39): AARS1, ACVR1C, ANGEL2, APLNR, ASF1B, BCL2L13, BCO2, BOP1, CD300E, CIBAR2, DGKA, DPP6, DRC7, EMILIN3, FAM185A, FMO4, FUZ, GRM6, GTF2F1, IL17RA, MACROD2, MSTO1, PHF21B, PKP2, PLCL1, PRSS48, PSMB1, PSMB4, RNF213, S1PR1, SH3BGRL, SPPL2B, STEEP1, TPST1, TRABD2A, TSPAN32, ZFP82, ZNF329, ZNF568
Column: biol-2022-0622-sm3.pdf-134-LTBP3
Caption: Supplementary Table 2

Genes (40): ATP2A2, ATPAF1, CAV1, CC2D1A, CGAS, CHD1L, CXXC4, DIPK1C, DNAI3, FYN, GSDMB, HNRNPLL, IFT54, IFT88, KCNIP2, MED8, MSS51, MYO16, NAA16, NASP, NLGN4X, OSTC, PDZRN3, PHGDH, POGK, RFXANK, RHBDD3, SLC12A9, SMIM17, SPN, STING1, STK11, STXBP1, TXNRD1, UAP1L1, USP21, ZC3HAV1L, ZCCHC2, ZFP28, ZNF569
Column: biol-2022-0622-sm3.pdf-135-DOK5
Caption: Supplementary Table 2

Genes (40): ALDH6A1, APMAP, ARHGEF16, ARPC5L, BST1, C2CD4D, CARNS1, CCN1, CCND1, CFAP263, CTCFL, CXCR3, CYP2A7, DIRAS1, DLC1, DNAJB11, ERCC2, FMO3, FRMD6, FSCN1, HAUS4, IRX3, MATN1, MED18, METTL8, MYH11, NR2F2, NSD1, OGFOD1, OGFR, PARVB, PCNX4, PPIL2, RTN4IP1, SEC11C, TAS2R40, TMEM69, TRIM69, USP31, ZNF726
Column: biol-2022-0622-sm3.pdf-136-ISCA1
Caption: Supplementary Table 2

Genes (40): ABTB2, AHR, ARHGEF12, ATP5ME, ATRN, BCCIP, BUB1B, CIRSR, DGKI, DSN1, ERMP1, ETV1, IDI1, IDI2, IGFBP5, KIF21A, LRP2, LRRC28, MAT2A, MBTD1, MOSMO, MOV10L1, MYOZ3, NFATC3, OR6X1, PAK1, PDZRN4, PGA5, PIGF, PRKG1, PTGFRN, RAB31, REC8, RHOD, TBC1D9, TJP3, TLNRD1, TSPAN13, ZNF12, ZNF718
Column: biol-2022-0622-sm3.pdf-137-SLC16A11
Caption: Supplementary Table 2

Genes (38): ANAPC1, B4GALNT3, BBS10, C19orf25, C1QTNF7, CAND2, CBX5, CBY3, CEP162, CREBRF, CUL3, CXCR2, DNAJC27, DPP7, ELAPOR1, FGL2, GCC1, HMGCR, IL17RE, IST1, MXRA8, MYO6, NDUFA13, NELL2, PAFAH1B3, PCDHB6, PPP3CA, PREX1, PRX, SCN5A, SETD2, SLC35B4, SLC36A4, STRAP, STX1A, USP2, USP49, ZNF667
Column: biol-2022-0622-sm3.pdf-138-SNX20
Caption: Supplementary Table 2

Genes (37): ACSL1, B3GALT1, CA1, CADPS2, DCLRE1A, DDB2, DNAJC22, DRP2, FAM168B, FBXO7, GAL3ST3, GFRA2, GGT7, GLIPR1, HSP90B1, HYDIN, IGBP1, KATNBL1, LCA5, LPO, MYO10, MYO1H, PTPRK, RAB12, RBM11, RPS19BP1, RTL10, SLC29A4, SWAP70, TEX261, TNFAIP1, TOGARAM1, UBE2K, VRK1, VSNL1, ZNF420, ZNF570
Column: biol-2022-0622-sm3.pdf-139-NSMCE4A
Caption: Supplementary Table 2

Genes (43): ACP7, ACRBP, ACTMAP, ARF6, ATP6V0D1, BTBD8, CAST, CDC50A, CDH20, CLDND1, CPQ, CTC1, EBF3, ENTREP1, ESPN, ETF1, FANCC, FILIP1, FLT4, FNIP2, FSTL4, GPR137B, KCNK7, KPNA2, LDHAL6A, LNX2, MED21, MNX1, PARP15, PCDHGA2, PPARD, PWWP2B, RBM15B, RGS6, RHOJ, RIBC1, RSPH4A, SIRT6, TDRKH, TP53, USHBP1, XRN1, ZSCAN5A
Column: biol-2022-0622-sm3.pdf-140-HSPB9
Caption: Supplementary Table 2

Genes (42): ABCB1, ANKRD31, BCAR3, BPIFB1, C1R, CCDC85A, CDCA3, CHN2, CLEC4A, COQ6, COX7A2, DTX1, EDA, FAM76A, FSIP1, GAB1, HSPA12A, IL4R, LMO7, MANEA, NHSL2, ODAD3, PCDHGB7, PDE9A, PIK3R5, PPP1R17, RBM4B, RPL28, RPL7A, RSPH1, SEC14L4, SEC22A, SMAP1, SNTA1, THAP8, TM2D2, TMED8, TMEM101, TTC36, WDR37, ZBTB33, ZNF7
Column: biol-2022-0622-sm3.pdf-141-GNPNAT1
Caption: Supplementary Table 2

Genes (39): ATP11C, CADM2, CLIP4, CSRP2, DNAJC16, DTX4, EDNRB, EPB41L3, ERICH1, FTCDNL1, FYCO1, GOLPH3L, HIPK4, IRAG2, KCNC3, KLHDC1, KPNA4, LDLRAP1, LEMD2, MEF2C, NBEA, NUMA1, PELI1, PHLPP2, PIGA, PRPF8, PTPN5, SH3GL2, STK40, TMCC1, TNR, TRIM38, TSC22D2, TSSK4, WDR13, ZC3H12C, ZNF691, ZNF746, ZNHIT6
Column: biol-2022-0622-sm3.pdf-142-SCYL3
Caption: Supplementary Table 2

Genes (42): A2ML1, ADM5, APOO, BLNK, CAMK2B, CAMSAP2, CEP112, CEP85L, CNTNAP2, COL17A1, CPNE8, DCP2, DUSP22, GPR61, HSD17B14, IGIP, LRRC7, MIA3, MTX2, MYO1F, OPHN1, OVCA2, PDE1C, PEX7, PODNL1, PRIM2, RAD51B, RHBG, RIOK2, RND1, SERPINE1, SPATA21, STK24, SYT3, TCAIM, TM7SF2, TMPRSS9, TNFAIP8, VSIG10L, WDR47, ZCCHC18, ZNF620
Column: biol-2022-0622-sm3.pdf-143-TMEM18
Caption: Supplementary Table 2

Genes (39): AEN, AGMO, ALCAM, ASIC3, ATP5MG, BABAM2, CCDC90B, CCT7, CD22, CTNS, CTU1, CXCR5, CYREN, ELAVL2, GNB2, GRIN3A, HECW1, HLA-DRB5, HRH2, INSC, INTU, KIAA1671, LYAR, MICU2, MMACHC, MRPL2, MTHFD2, NTRK2, NUS1, PGRMC2, PPP2R5B, SP100, SPATA20, SPINT2, SYNCRIP, TIMM23, TRPM6, UBL4A, ZNF554
Column: biol-2022-0622-sm3.pdf-144-PVRL3
Caption: Supplementary Table 2

Genes (40): ALKBH5, AMT, APPL1, ATXN7L3B, CAMK2D, CCDC160, CDH5, CDIP1, CPLANE2, CYP17A1, CYP4F3, DYNLT3, ENTPD7, ETS1, GOLGA1, KBTBD12, KLHL24, NRBP1, OIT3, OPLAH, PIAS3, PIK3CD, PM20D1, POC1A, PPFIBP2, PRIMA1, PRNP, RBAK, RXYLT1, SH2D5, SIRT7, SLC25A44, SLC46A2, TRAPPC10, TSC1, TXNDC9, VEGFD, ZFHX3, ZNF615, ZNF790
Column: biol-2022-0622-sm3.pdf-145-SYNJ2
Caption: Supplementary Table 2

Genes (39): AKIP1, ANG, ATP5MF, CCDC30, CHST6, CLTB, CPNE5, FAM86B1, GPR108, HINT2, ICAM3, INSYN2A, IRAK1, ITIH2, LSM3, MCCC1, MIER2, MMP11, NFYA, NUDT2, ODAPH, PHF7, PLSCR1, PPP2R2C, PRSS12, RAB21, RAD23B, RANBP6, RBM44, RETREG2, RMDN2, RPH3A, SMCR8, SMIM20, TCP10L, TMEM169, TSPAN7, ULK1, XBP1
Column: biol-2022-0622-sm3.pdf-146-ARRDC3-A
Caption: Supplementary Table 2

Genes (38): ALDH3B1, ANKRD45, ATF6B, BCAS4, BTN3A2, C9orf78, CCDC39, CD83, COX6B1, DNAI4, FAS, FRMD4A, FSHR, GEN1, GRN, GSTCD, H3C6, IL20RB, LARP1B, LRIT3, LRRN1, MAST1, MROH5, NKTR, OLFML3, PPARGC1A, RELB, RUSC2, SFMBT2, SMIM1, SRP68, SYNM, TDRD5, TSPAN2, ZC3H12D, ZNF496, ZNF562, ZNF709
Column: biol-2022-0622-sm3.pdf-147-WDR88
Caption: Supplementary Table 2

Genes (39): ARHGEF6, ARSJ, ATP6V1A, ATXN1L, BRPF1, CCDC149, CHRM2, CLN3, COA7, COL14A1, CYP39A1, DTNA, EIF4B, EPHB1, ERAL1, FEM1A, FIGNL1, FXN, GNE, ITM2C, MIS18BP1, NINL, NMUR2, OR52I2, PDIA2, PGAM5, PRR14L, RAB33B, RBL2, RPL23A, RRAGB, SERPINA1, SLC26A11, TAOK1, TEKT1, THUMPD1, TRAPPC14, VIPAS39, ZBP1
Column: biol-2022-0622-sm3.pdf-148-MIR4534
Caption: Supplementary Table 2

Genes (42): ADAMTS7, AQP1, ASPN, ATP5MC2, BCAS3, BNIP3L, BRD2, CAMK2N1, CASP8AP2, CAVIN2, CIDEB, COX6C, DOC2A, FAM219B, FLYWCH2, HENMT1, HHIPL2, KCNJ8, LMOD2, LRP3, METTL16, OR6V1, PDHA1, PIWIL4, PLCXD3, PLXNA3, POMGNT2, PRELP, RPS27, S100A12, SH3GL3, SPDYE6, TNFSF13B, TTC23, TTLL6, VAT1, XKR4, ZNF385D, ZNF564, ZNF598, ZNF785, ZNF79
Column: biol-2022-0622-sm3.pdf-149-HCG11
Caption: Supplementary Table 2

Genes (37): ANKRD27, ATP1A2, CCDC8, CDH11, CLDN4, CLINT1, COX17, CRTAP, DSCAM, FNIP1, FSTL1, HDIP1, IFIH1, IFNGR1, KCND1, LAT, LRFN1, MCOLN1, NUDT1, PDCD10, PDZD8, PEG10, PITPNM1, RASGRP4, RENBP, RPGRIP1, SEPHS2, SIPA1L2, SLC39A10, SSR4, TGM4, TICRR, TMOD2, TRABD2B, TUSC2, UGT8, ZNF850
Column: biol-2022-0622-sm3.pdf-150-DCTN5
Caption: Supplementary Table 2

Genes (42): ABHD3, ADNP, AMPD2, ANKRD13B, ANOS1, APP, ARG1, ARR3, BARX2, C17orf58, CHAMP1, CIMAP1C, COLGALT2, DCAF13, FBXO41, GAMT, GJD3, GYG1, H2AZ1, IFITM2, KCTD5, KLK8, KRT19, LPCAT2, OVCH2, PCDHGB3, PHF20, PLEKHA4, PRKRA, PRMT8, SDC1, SH3TC2, SLC30A5, SLC50A1, ST14, STAM, TIMM13, TLR9, UBALD1, ZDHHC13, ZNF138, ZNF142
Column: biol-2022-0622-sm3.pdf-151-IER3
Caption: Supplementary Table 2

Genes (41): ABRAXAS1, ADAM10, ALOX12B, ATF7IP, CCDC6, CLBA1, CREM, DCUN1D5, DYNLL2, EEF1AKMT3, EPHB4, FAM171B, FGL1, GLUL, GMNC, GNA15, GTF2IRD2, HDAC7, HMGB4, IGSF9B, KIF4B, KIFC1, MRPL30, ORC1, PPP4R3A, PRSS16, RNFT2, SH3BP4, SLC7A8, SNUPN, SOX3, SP6, TBL1XR1, TMEM59L, TMEM63C, TTC3, TYK2, U2AF1L4, UNC5D, YWHAB, ZKSCAN4
Column: biol-2022-0622-sm3.pdf-152-ACSL3
Caption: Supplementary Table 2

Genes (40): ADAMTSL5, ALK, ARL13B, CCDC159, CNBP, COX18, CRABP1, CYFIP2, CYTIP, DCLK3, EXOC2, F7, FAM86B2, GPATCH4, HAVCR2, HSD17B3, KBTBD6, KCNJ3, LGR5, LUC7L, MAP3K19, MRPL27, NFS1, NIFK, PDIA3, POFUT2, POU3F3, PPM1E, QPCT, RPL7L1, SLC25A52, SLC26A6, TAF8, TMEM208, TMEM216, TTC38, WDR54, WDR93, ZNF467, ZSCAN31
Column: biol-2022-0622-sm3.pdf-153-DUOXA1
Caption: Supplementary Table 2

Genes (40): ANKRD18B, ARRB2, BTBD6, C5orf15, CENPM, DNALI1, ELK4, ESS2, EZH1, GADD45B, GPT2, GRIN2D, KCNJ11, L1CAM, LANCL2, NSF, OTUB2, PFN4, PPP2R5A, PTH1R, PTPRB, RANBP17, RGS16, RUNX1T1, SERF2, SLC16A5, SLC7A10, SLFN5, SLIT1, SMARCB1, SOX5, SPRED1, SRP9, STPG2, TDRD6, TRAK2, TUBA1B, UNC13C, WFS1, ZNF681
Column: biol-2022-0622-sm3.pdf-154-STAU1
Caption: Supplementary Table 2

Genes (37): AARS2, AMY2B, APC, ATP23, ATXN10, CCNE2, CD200R1, COQ7, DCP1A, DERL2, FGF1, GABRB2, GLIPR1L1, HSP90AB1, IGSF10, IGSF3, ITPKB, KIAA2013, KLKB1, LASP1, MAP2K1, MAPK4, MICA, NCF1, PRDM12, PRMT5, RBMX, RILP, SDR16C5, SLC17A9, SLC52A3, SPRY2, TSR1, TSSC4, ZMIZ1, ZNF230, ZNF85
Column: biol-2022-0622-sm3.pdf-155-NAP1L5
Caption: Supplementary Table 2

Genes (39): AAAS, ANKHD1, ATRNL1, BSPRY, CA8, CHRNA3, CORO2A, CREB3, DHPS, ENTR1, ETV2, FBXO40, FOXJ3, GNB1, JAKMIP3, KDELR2, KIAA1586, KLF4, MAK16, MTSS1, MYD88, NADSYN1, NONO, NUF2, PANK1, RAB14, RIMS4, RNF220, RPL37, RPL39, SEC14L2, SKIDA1, STARD3NL, STK17B, TEX264, TNNT1, UBE4B, USF3, ZNF69
Column: biol-2022-0622-sm3.pdf-156-OFD1
Caption: Supplementary Table 2

Genes (38): ADCY7, C5, C9orf50, CENPE, CNP, CRISPLD1, CYP2C8, EFEMP1, EIF6, FARSA, FGFR1, GALNT12, GM2A, GP1BA, IGFL4, IP6K2, IRF2BP1, KLF3, LDB3, LY75, MCAM, MCPH1, MEF2D, MEGF11, METRN, OR1L6, PDLIM7, PIAS2, PRKCG, PTTG2, QKI, RSL24D1, SCD5, SELP, STK33, TUT4, ZNF385A, ZNF713
Column: biol-2022-0622-sm3.pdf-157-PPP2R2D
Caption: Supplementary Table 2

Genes (39): AFF2, B3GNT9, CCR10, CDH19, CDK14, CIBAR1, CMTR1, COPS7A, CRLS1, DCPH1, DENND5A, ECH1, GRM1, HGH1, HSPA1B, LIMD1, LYPD5, LYST, MAG, MNMIP1, MTERF1, NDUFB1, NIPAL4, NKAIN1, ODC1, OSBPL6, PCDHGB1, PITPNC1, PYCR2, PYROXD2, RBMS2, SACK1D, SLC12A8, SPTAN1, SULT1B1, TAB2, TMEM198, TPRN, USP6
Column: biol-2022-0622-sm3.pdf-158-ACCS
Caption: Supplementary Table 2

Genes (39): ADGRB1, ANKRD9, BOLL, DDAH2, ELOVL4, FIRRM, GAB2, GBX2, HMGXB4, IGFALS, KRTAP5-9, LFNG, LHFPL6, LRP12, LY6G5B, LYPD6, MAOB, MPIG6B, NET1, NRN1L, PAAF1, PITPNB, POFUT4, PRR7, RAMP3, RCAN3, RDH12, RPAP3, RTN3, SERTAD2, SLC25A26, SLC26A2, SNURF, SPATA46, TMC1, TRAF4, TRERF1, UBE4A, WDR36
Column: biol-2022-0622-sm3.pdf-159-MSL3
Caption: Supplementary Table 2

Genes (38): ARID5A, BHLHE22, CIB1, COX19, DAGLB, DEXI, ECHS1, GRIPAP1, HEATR3, HK1, KLF10, MEST, MOB4, MT1F, NCAM1, NCDN, NOP10, NPM1, NR2F6, NUP50, PAFAH1B2, PHEX, PJVK, POLR2D, PPP3CB, PTPRZ1, RACK1, RRP1B, SAMD3, SEMA3A, SLC6A1, SSTR1, STK3, TMPRSS3, TXNRD3, XDH, XIAP, ZNF791
Column: biol-2022-0622-sm3.pdf-160-MYO1D
Caption: Supplementary Table 2

Genes (43): ABCA1, ABCC12, AGPS, AKR1E2, ANAPC7, APOBEC4, ASPA, C10orf90, CAPNS1, COMMD9, CUBN, GAS1, GMFB, GRM4, GTF2E1, HARS1, IFT80, KLHL15, LGI3, LRRIQ1, MAP3K8, MARK1, MED12L, MIEN1, OPTC, OXNAD1, PLCE1, PPFIA3, PRDM5, PRELID3A, PRSS23, RAP1GAP2, ROGDI, SEL1L3, SHTN1, SNAPC5, SYNE3, TAFA1, TM4SF20, TTC13, TUBB4A, UBA1, YWHAZ
Column: biol-2022-0622-sm3.pdf-161-CHMP2A
Caption: Supplementary Table 2

Genes (43): ADRB2, AKAIN1, AR, BBS4, C2CD2L, C2CD5, CCDC158, CHAD, COMMD1, CTCF, CYP27B1, DDTL, DNAH7, EMC4, EPB41L4A, FKBP1A, GUK1, HNRNPA1, IL10RB, INHBC, LARP7, LCP2, MACROH2A2, MAN1A2, MRPL48, MTR, MYO1A, NOXA1, PAPOLB, POLN, POU2AF3, PRKDC, PUDP, RIMS1, SEC14L5, SLC47A2, SUZ12, TENT4B, TGM6, TSC2, ZCWPW2, ZNF41, ZNF805
Column: biol-2022-0622-sm3.pdf-162-TPTE2P3
Caption: Supplementary Table 2

Genes (44): ADGRG5, AIFM2, ALLC, BEST2, CAMK4, CHRNG, CPVL, DRG2, EPB41L5, ERAP1, FADS6, FAM171A1, IDE, KASH5, KLHL10, KRI1, KXD1, LRFN4, MASP2, MPV17L, MYCBP2, NT5C3B, NUTM2D, NWD2, OSER1, PAPOLA, PCTP, PFKFB2, PHTF2, PLA2G4A, PPWD1, PRR19, QNG1, RBFOX1, REPS2, RNASET2, SALL3, SHISAL2B, SIRPA, SLCO2A1, SMIM12, TRPC6, UCKL1, UQCR10
Column: biol-2022-0622-sm3.pdf-163-F11R
Caption: Supplementary Table 2

Genes (42): ADAMTS5, ADPRH, ANKMY1, ARHGAP1, ARID3A, CDO1, CGNL1, CIMIP6, DNAAF2, DYRK1B, ECSIT, EGR4, ENTPD5, FES, GALR3, GAR1, H1-3, HEXB, HUS1B, IL1R1, ITPK1, KDM8, LRRC61, LRRC8D, MAD2L2, NAALADL2, NKIRAS1, NUDT15, PHKA1, PTPRM, QTRT1, RCAN1, RELL2, RGS2, SFTPD, SLC5A1, SYVN1, TRPV1, TSLIG3B, TSPAN5, TYW2, UPF3A
Column: biol-2022-0622-sm3.pdf-164-TXNDC17
Caption: Supplementary Table 2

Genes (39): ARHGAP5, CCDC69, CEMIP, CMC1, CNGB1, DPP4, DTX3L, ELP3, EMC7, GATA1, GOLGA2, GORAB, GPT, GSDME, GSE1, GSG1L, IRAK2, IRX5, KRT12, MORC3, NARS2, NCAPD2, NECAP1, NPR1, PDHB, PLEKHG2, PNMA1, PPP1R35, RBM18, RHOT1, RPL8, RRM2B, RWDD1, SHROOM2, SLC6A4, TAF10, TPMT, ZNF550, ZNF668
Column: biol-2022-0622-sm3.pdf-165-RAG2
Caption: Supplementary Table 2

Genes (35): ABHD14A, ASB3, BTRC, CCN6, CD47, CDCA8, CNTN2, DIAPH1, DPY19L3, FABP6, FADS2, FARP1, GPR17, IHH, KIF20A, LRATD2, NBPF3, POU1F1, PQBP1, RNF111, RNF187, SIN3B, SLC10A5, SRP14, TBPL1, TEAD2, THOC6, TMSB4X, TNFAIP2, TRIM62, WWC3, ZFYVE27, ZNF367, ZNF530, ZNF84
Column: biol-2022-0622-sm3.pdf-166-MIR3938
Caption: Supplementary Table 2

Genes (41): ABCA7, ALOX5, ASXL3, BBS12, CCT4, CDC23, CENPP, CHIC1, CIMAP1B, CLNS1A, COBL, DCUN1D1, DDC, DHH, DIPK1A, E2F6, EMP1, EXOC8, F2RL3, FBXL17, GIGYF1, GRIK1, HERPUD1, HMGN4, ILRUN, KLHL34, LRGUK, MORC2, NAT14, NDUFB11, NDUFS3, NFAT5, OR1C1, PROS1, RDH16, RPL5, SIX3, STXBP4, TUBB4B, UBR7, ZNF45
Column: biol-2022-0622-sm3.pdf-167-NTPCR
Caption: Supplementary Table 2

Genes (40): B3GNT4, BCKDHB, CDC7, CDCA2, COL7A1, CPSF4L, CRTC3, DNAJC3, EFCAB14, FHOD1, GARNL3, GAS2L3, GREB1, LIMA1, LRRC37A, MRPL17, MYADM, OXCT1, PCDHGA11, PFKFB3, PLPP1, PPL, PPP1R7, PRPSAP1, PTBP1, PTEN, RAB5C, RCHY1, RNF38, SND1, SPARCL1, STEAP2, STIL, TMEM151A, TOX3, TPT1, USP40, UTP25, ZFR2, ZNF202
Column: biol-2022-0622-sm3.pdf-168-DOCK9
Caption: Supplementary Table 2

Genes (41): AOAH, CAB39, CCDC57, CDC45, CHDH, CHRM5, CRKL, CYRIB, DEF6, EML1, EXOC3, FHIT, HIPK1, HRK, IGSF5, KLK7, KY, LCOR, LMNTD2, LRRTM3, MEAK7, MED9, MMD2, MNDA, MRPL37, NEFL, PDE4D, RNF32, SEC23A, SEMA6B, SFXN2, SPNS1, SRI, SUMO2, SV2B, TARBP1, TMC4, TMEM250, UBA7, VAPA, ZNF280D
Column: biol-2022-0622-sm3.pdf-169-FAM205A
Caption: Supplementary Table 2

Genes (37): ADSS1, AGBL4, ATG16L2, ATP2A3, CHI3L1, CLSTN3, CYYR1, DNAAF1, DPP8, EN1, EOGT, HASPIN, IKBKE, KTN1, LAPTM4A, MAPK9, MCUB, MIMS1, MRPL24, MRPS2, MTCL2, NID2, NPFF, NYAP1, OSTF1, PAK6, PIP5KL1, PNRC1, PTS, SCYL2, SHCBP1, SLC25A20, SLC5A4, SMOX, SNAPC2, SRSF8, ZNF789
Column: biol-2022-0622-sm3.pdf-170-MAPK12
Caption: Supplementary Table 2

Genes (42): ACTN3, AHRR, ANO2, CBX6, CISH, CKAP2L, CRYZL1, CTNNA1, DAD1, DDAH1, E4F1, ERAS, FGD3, GIT1, GRK6, HSPB6, ING2, IREB2, KATNB1, MARK2, MRI1, MRPS33, NACA, PGLS, PGM2L1, PIGC, PRSS27, RAPGEF1, RARRES2, RPL39L, SCNN1A, SGPP1, SLC25A15, SYNGR3, TM9SF2, TMEM121, UBE2Q2, UBQLNL, UHRF1, WIPF2, ZNF527, ZNF879
Column: biol-2022-0622-sm3.pdf-171-BCKDHA
Caption: Supplementary Table 2

Genes (37): AVPI1, B4GALT6, CBY1, CDYL2, CHRDL2, COPS9, CRAT, CRYAB, CYP4X1, DDX21, DDX60L, EMX2, ERAP2, GSTO2, HAND2, HAX1, JUP, KIF18B, MAPT, MRPS30, MRTFA, NAA60, NFIL3, PCDHA7, PITPNM3, PREP, PSMC4, RAB40AL, RFX3, RNF10, RNF214, S100A4, SAP30L, SFXN1, SOCS7, TTLL2, ZNF396
Column: biol-2022-0622-sm3.pdf-172-TYRO3
Caption: Supplementary Table 2

Genes (39): ARHGAP42, BNIPL, BTNL2, CLEC2D, CMPK2, COL5A1, DUS3L, EPS15, GABRG3, GRIN2B, H1-4, HYCC1, ITPR1, JUND, KANSL3, KCNK1, LRATD1, MRPL16, MTF1, OVOL3, P2RX5, PDE12, PRKAG2, PTMS, RAG1, RIOK1, RPL11, RTL9, RUMY2, SH3BP1, SH3TC1, SHISA2, SMAD7, SPRYD7, SYT11, TCAF2, TRMT61B, UPP1, ZNF563
Column: biol-2022-0622-sm3.pdf-173-CALM3
Caption: Supplementary Table 2

Genes (36): BAG2, BMP7, CD72, CHKB, CKB, EBLN2, ECM1, EPSTI1, FBXL13, FBXL8, GJB3, GPAT4, HPGD, HSD11B1, IGHMBP2, KIF5C, KIRREL3, MICU3, MYBL1, OLFM2, PCED1A, PLA2G5, POLL, PPP1CB, PTPN12, SLC39A12, SLC52A1, TBCB, TBX6, TECR, TWF2, VAT1L, ZNF140, ZNF273, ZNF680, ZNF761
Column: biol-2022-0622-sm3.pdf-174-RABGAP1L
Caption: Supplementary Table 2

Paper: PMC10290283 (part 2 of 7)
